Gene lists read by software from the paper's tables and supplementary files (Rummagene). Names were converted to human gene symbols, whatever the organism studied; row order is not kept.

Genes (69): ADA, ANKRD26, ARPC1B, ATM, ATP2C1, CARD11, CARD9, CASP10, CD27, CD28, CD3D, CD4, CD40LG, CFTR, CHUK, CIB1, CORO1A, CXCR4, DNMT3B, DOCK8, FANCA, FANCC, FANCD2, FANCF, FANCI, FAT4, GATA2, HRAS, HYOU1, ICOS, ICOSLG, IFNGR2, IL2RG, IL7, IL7R, IRF8, ITK, IVNS1ABP, JAK3, LCK, LIG4, LRBA, MAGT1, MALT1, MR1, MYD88, MYH7, NF1, NFKB1, NFKBIA, NLRP1, PGM3, PIK3CD, PIK3R1, POLD1, PTEN, RAC2, RAG1, RASGRP1, RFXANK, RHOH, SASH3, SMARCAL1, SPINK5, STAT1, STAT3, TPP2, WAS, ZAP70
Column: v319.xml-Table_1-Genes

Paper: PMC10922824
